Paper: PMC3775772
Source: Rummagene, which extracts columns of genes from supplementary tables. Genes are given as human symbols even where the study used another organism, and not in the table's order.

Column: pone.0072884.s002.xlsx-Sheet1-Unnamed_2
Caption: **Table S2**  Candidate control genes identified in the Leucégène data sets. Only genes for which the abundance of transcript levels exceeded 100 RPKM (Reads Per Kilobase of transcript per Million mapped reads) were included.(XLSX)  Click here for additional data file
Genes (98): GTF2F1, ABI1, DOCK2, YME1L1, MRPL9, ELOC, C6orf62, SNW1, PSME3, ATP6V1G1, UBE2I, MORF4L1, ZC3H11A, MRFAP1, SEC22B, ATXN2L, USP39, CS, ADAR, CAPRIN1, DAP3, TRIP12, AUP1, PAPOLA, CDV3, TMED2, SUPT6H, SF3B2, VCP, SF3A1, EIF3I, MMADHC, UBQLN1, LSM14A, RNF7, CMTM3, PSMB1, GORASP2, ACP1, SEC31A, GABARAPL2, NELFCD, IK, IDH3B, FAM32A, COPB1, MLF2, ZNF207, ANAPC5, HDAC3, HNRNPH3, USP4, SUMO3, PTPRA, SZRD1, POLR2C, SERP1, PSMD7, NRDC, SRSF9, MAPRE1, RBM8A, COPS5, PSMD6, PSMF1, VPS4A, HNRNPUL1, STX16, CASC3, MTA2, EIF4H, CDC37, EWSR1, ACIN1, U2AF1, KARS1, NOL7, TMEM50A, KHDRBS1, PSMD2, RNF114, RAB7A, ADD1, DNAJC7, SON, E2F4, DLST, UBE2Z, OCIAD1, PSMA1, RTF2, RBM22, DCAF8, UBE2D3, XRN2, SRPRA, CMPK1, SUMO1

Column: pone.0072884.s004.xlsx-Full_gene_list_descriptions-Unnamed_0
Caption: **Table S4**  Description of candidate endogenous control gene function. Known function(s) of genes were retrieved from www.uniprot.org.(XLSX)  Click here for additional data file
Genes (117): MRFAP1, COPS5, MRPL9, IDH3B, MTA2, RBM22, HDAC3, RHOA, TMED2, SEC31A, SEC22B, UBQLN1, CSDE1, POLR2C, UBE2Z, CMPK1, ACP1, STX16, HNRNPC, IK, DDX5, RBM8A, C6orf62, EWSR1, EIF3I, PTPRA, CDV3, USP39, HNRNPD, MMADHC, CASC3, ATP6V1G1, TRIP12, AUP1, SON, DLST, RTF2, SRSF9, DCAF8, PSME3, PCBP2, SF3B2, MLF2, GNB1, FAM32A, HNRNPA2B1, PSME1, RAB7A, DOCK2, CS, KARS1, VPS4A, U2AF1, RNF114, USP4, OCIAD1, ACIN1, SUMO3, CDC37, RNF7, COPB1, GTF2F1, NOL7, SF3A1, SSR2, EIF4H, ZC3H11A, SERP1, HNRNPK, SRPRA, CMTM3, HNRNPL, SUPT6H, TMEM50A, PSMD6, ATXN2L, ATP5F1B, YME1L1, UBE2D3, DAP3, ADAR, HNRNPU, ELOC, ZNF207, PSMA1, VCP, ARF1, DNAJC7, SZRD1, XRN2, SUMO1, ANAPC5, ADD1, SRP14, PSMD2, GABARAPL2, MYL12B, NELFCD, SLC25A3, UBE2I, HNRNPH3, MAPRE1, KHDRBS1, E2F4, CCNI, ABI1, SRSF5, CAPRIN1, PSMD7, SNW1, PAPOLA, HNRNPUL1, PSMF1, LSM14A, GORASP2, PSMB1, NRDC

Column: pone.0072884.s003.xlsx-Sheet1-Table_S3
Caption: **Table S3**  Variability of the selected candidate endogenous control genes in normal hematopoietic cells and in TCGA data sets. CV, coefficient of variation; MFC, maximum –fold change.(XLSX)  Click here for additional data file
Genes (15): EIF4H, SLC25A3, PSMA1, HNRNPK, PSMD6, VPS4A, PSMF1, GNB1, SRP14, HNRNPL, SF3B2, PCBP2, UBE2I, ZNF207, SRSF9

Column: pone.0072884.s006.xlsx-Sheet1-Table_S6
Caption: **Table S6**  Primers and probes used for Q-PCR assays.(XLSX)  Click here for additional data file
Genes (21): CD33, FLT3, HNRNPK, VPS4A, PCBP2, PSMF1, GAPDH, SLC25A3, SRSF9, PSMA1, HPRT1, EIF4H, HNRNPL, SF3B2, ABL1, PSMD6, GNB1, TBP, ACTB, ZNF207, UBE2I
